Paper: PMC4689790
Source: Rummagene, which extracts columns of genes from supplementary tables. Genes are given as human symbols even where the study used another organism, and not in the table's order.

Column: fimmu-06-00629.nxml--Panel
Caption: Data of protein expression of chemoattraction factors are shown in Table **7**  Inflammatory factors in the subcutaneous adipose tissueCCL2CCL3CCL5IFN-αIL-10IL-13IL-6IP-10TNF-α
Genes (5): CCR7, CD14, CD86, CXCR4, MRC1

Column: fimmu-06-00629.nxml--Pico_gram_per_milligram_of_total_protein
Caption: Data of protein expression of chemoattraction factors are shown in Table **7**  Inflammatory factors in the subcutaneous adipose tissueCCL2CCL3CCL5IFN-αIL-10IL-13IL-6IP-10TNF-α
Genes (7): CCL2, CCL3, CCL5, CXCL10, IL10, IL13, IL6
